Gene lists read by software from the paper's tables and supplementary files (Rummagene). Names were converted to human gene symbols, whatever the organism studied; row order is not kept.

Genes (82): ACTA1 ACTA2 ACTC1 ACTG2 ACTN1 AKT1 AKT2 ANXA2 CAV2 CD14 CD44 CDH11 CDH2 CUBN DPP4 EEF1A1 FCGRT FGFR1 FGFR2 FGFR3 FGFR4 FGR FLOT1 FLOT2 FYN GDI2 HCK HMGA1 ICAM1 IGF1R ITGB6 LCK LDLR LRP1 LRP10 LRP5 LRP6 LYN MYADM MYH1 MYH13 MYH14 MYH2 MYH4 MYH6 MYH7 MYH8 MYH9 MYL12A MYL12B MYL6 MYL6B MYO1C MYO3B PACSIN2 PDIA3 PDPK1 PHB1 PHB2 PIK3CA PIK3CB PIK3R1 PIK3R2 PIK3R3 PIK3R4 PIK3R5 RAB10 RPL18 RPL4 RPS16 RPS4X RRAS SCARB1 STOM TGFBR1 TGFBR2 VCL VIM YES1 YWHAE YWHAG ZEB2
Column: MOL2-9999-0-s007.csv--Supplementary_Table_S1_shRNA_targets_and_corresponding_sequences_used_in_this_study

Genes (70): ACVR1 ACVR1B ACVR1C ACVR2A ACVR2B ACVRL1 ALK AMHR2 AXL BMPR1A BMPR1B BMPR2 CSF1R DDR1 DDR2 EGFR EPHA1 EPHA10 EPHA2 EPHA3 EPHA4 EPHA5 EPHA6 EPHA7 EPHA8 EPHB1 EPHB2 EPHB3 EPHB4 EPHB6 ERBB2 ERBB3 ERBB4 FGFR1 FGFR2 FGFR3 FGFR4 FLT1 FLT3 FLT4 IGF1R INSR INSRR KDR KIT LMTK1 LMTK2 LMTK3 LTK MERTK MET MST1R MUSK NTRK1 NTRK2 NTRK3 PDGFRA PDGFRB PTK7 RET ROR1 ROR2 ROS1 RYK STYK1 TEK TGFBR1 TGFBR2 TIE1 TYRO3
Column: MOL2-9999-0-s010.csv--Supplementary_Table_S2_Receptor_kinase_gene_set_retrieved_from_HGNC_gene_group_320; MOL2-9999-0-s010.csv--Unnamed_1

Genes (24): ACVR1 ACVR2A BMPR1A BMPR2 CSF1R EGFR EPHA2 EPHA4 EPHA8 EPHB1 EPHB3 EPHB4 ERBB2 ERBB3 FGFR3 FLT1 KIT PDGFRB ROR1 RYK TEK TGFBR2 TIE1 TYRO3
Column: MOL2-9999-0-s010.csv--Unnamed_3

Genes (937): ABCD3 ACADVL ACAT1 ACO2 ACOT7 ACSL3 ACSL4 ACTA1 ACTA2 ACTB ACTBL2 ACTC1 ACTG2 ACTN1 ACTN2 ACTN3 ACTR3 ACTR3B ACTR3C ADGRE5 AHNAK AIFM1 AIP AK2 AK4 AKR1A1 AKR1B1 AKR1B15 ALB ALDOA ALDOC ALG13 ALPG ALPP ANP32B ANPEP ANXA1 ANXA2 ANXA5 ANXA7 APMAP APOL2 APRT ARF1 ARF3 ARF4 ARF5 ARL6IP5 ASPH ATAD3A ATAD3C ATIC ATL3 ATP12A ATP1A1 ATP1A2 ATP1A3 ATP1A4 ATP1B3 ATP2A1 ATP2A2 ATP2B1 ATP2B4 ATP4A ATP5F1A ATP5F1B ATP5MF ATP5PB ATP5PO ATP6AP1 ATP6V0A1 ATP6V0A2 ATP6V0D1 ATP6V1A ATP6V1B1 ATP6V1B2 ATP6V1E1 ATP6V1G1 BAG2 BANF1 BASP1 BCAP31 BSG BST2 BZW2 C1QBP C6orf120 CALM3 CALR CALU CAPNS1 CAPZA1 CAPZA2 CAV1 CAV2 CAV3 CAVIN1 CAVIN3 CBR1 CBR3 CCDC136 CCDC47 CCT3 CD109 CD14 CD44 CD47 CD55 CD59 CDC42 CDK1 CDK12 CDK13 CDK14 CDK15 CDK16 CDK17 CDK18 CDK2 CDK20 CDK3 CDK4 CDK5 CDK6 CDK9 CERS6 CFL1 CFL2 CHCHD2 CHCHD3 CILK1 CKAP4 CLCN7 CLDN4 CLPTM1 CLTC CMC1 CNN2 CNPY2 COLGALT1 COMT CORO1B CORO1C COTL1 COX20 COX4I1 COX5A COX6B1 COX6C COX7A2 COX7A2L COXFA4L3 CPD CPM CPOX CS CSE1L CTSA CTSD CYB5B CYB5R1 CYB5R3 CYC1 CYCS DAD1 DCDC1 DDOST DDX17 DDX39A DDX3X DDX3Y DDX5 DES DHCR7 DHRS2 DHRS7 DHRS7B DLAT DLD DLST DNAJB11 DNAJC11 DNAJC19 DOCK2 DPM1 DPP3 DPP4 DPYSL2 DSG2 DSTN EBP ECHS1 ECI1 EDRF1 EEF1A1 EEF1A2 EEF1G EEF2 EFHD1 EFHD2 EIF2S1 EIF2S3 EIF2S3B EIF4A1 EIF4A2 EIF4B EIF4G1 EIF4H EIF5A2 EIF5AL1 EIF6 ELOVL1 EMC2 EMD ENDOD1 ENO1 ENO2 ENO3 EPCAM ERGIC1 ERLIN1 ERLIN2 ERO1A ERP29 ERP44 ESYT1 ETF1 ETFA ETFB EZR FAF2 FAM3C FGFR1 FGFR2 FGFR3 FGFR4 FGR FH FKBP11 FKBP1A FKBP2 FKBP4 FKBP8 FLOT2 FSCN1 FUS FUT8 FYN GALNT2 GANAB GAPDH GAPDHS GARS1 GDI1 GDI2 GET3 GFAP GFM2 GGCT GLRX3 GLS GNA11 GNA12 GNA13 GNA14 GNAI1 GNAI2 GNAI3 GNAL GNAO1 GNAQ GNAS GNAT1 GNAT2 GNAT3 GNB1 GNB2 GNB3 GNB4 GOLGA8H GOLGA8K GOLGA8M GOLGA8N GOLGA8O GOLGA8Q GOLGA8R GOLT1B GORASP2 GOSR1 GOT2 GPI GPRC5A GRID2IP GRIN2D GSTK1 GSTP1 GTF3C4 H1-1 H1-2 H1-3 H1-4 H1-5 H1-6 H2AC1 H2AC12 H2AC14 H2AC20 H2AC21 H2AC6 H2AC7 H2AJ H2AX H2AZ1 H2AZ2 H2BC1 H2BC11 H2BC12 H2BC12L H2BC13 H2BC14 H2BC15 H2BC17 H2BC18 H2BC21 H2BC3 H2BC5 H2BC9 H2BK1 H3-5 H3-7 HACD3 HADHA HADHB HBB HBD HBE1 HBG2 HCK HDAC1 HDAC2 HDGF HELZ2 HK1 HK2 HK3 HKDC1 HLA-A HLA-B HLA-C HMGA1 HMGB1 HNRNPA1 HNRNPA2B1 HNRNPAB HNRNPC HNRNPD HNRNPDL HNRNPF HNRNPH2 HNRNPH3 HNRNPK HNRNPM HNRNPU HSD17B12 HSD17B4 HSDL2 HSP90AA1 HSP90AB1 HSP90B1 HSPA2 HSPA4 HSPA5 HSPA6 HSPA8 HSPA9 HSPB1 HSPBP1 HSPD1 HSPE1 ICAM1 ICMT IDH2 IDH3A IFI16 IFITM1 IFITM2 IFITM3 IGBP1 IHO1 IKBIP ILF2 ILF3 IMMT INA IPO5 IQGAP1 ISOC2 ITGA2 ITGB1 ITGB6 IVD JUP KARS1 KDELR2 KHSRP KPNA4 KPNB1 KRT1 KRT10 KRT13 KRT14 KRT15 KRT16 KRT17 KRT18 KRT19 KRT2 KRT24 KRT25 KRT26 KRT27 KRT28 KRT3 KRT32 KRT35 KRT36 KRT38 KRT4 KRT5 KRT6A KRT6B KRT6C KRT7 KRT71 KRT72 KRT73 KRT74 KRT75 KRT76 KRT77 KRT78 KRT79 KRT8 KRT80 KRT82 KRT84 KRT9 KTN1 LAMP1 LAMP2 LAMTOR1 LCK LDHAL6A LDHAL6B LDHB LDHC LETM1 LGALS1 LGALS3 LIMA1 LMAN1 LMAN2 LMNA LONP1 LPCAT1 LPCAT3 LRPPRC LRRC59 LTA4H LYN MAGT1 MAK MANF MAOA MAP1A MAP1B MAP4 MAPK3 MAPRE1 MARCKS MAVS MCAM MCOLN2 MCU MDH1 MDH2 MELTF MGST1 MGST3 MIDEAS MLEC MOGS MPDU1 MSL3 MSN MTCH1 MTHFD1 MTX2 MYADM MYDGF MYH1 MYH10 MYH13 MYH14 MYH2 MYH3 MYH4 MYH6 MYH7 MYH7B MYH8 MYH9 MYL12A MYL12B MYL6 MYL6B MYL9 MYO1B MYO1C MYO3B MYO9B NACA NAMPT NAP1L1 NARS1 NAT1 NAT16 NCLN NDRG1 NDUFA10 NDUFA12 NDUFA13 NDUFA2 NDUFA5 NDUFA7 NDUFA8 NDUFA9 NDUFB11 NDUFB4 NDUFB5 NDUFB7 NDUFB8 NDUFB9 NDUFS2 NDUFS3 NDUFS4 NDUFS6 NDUFS7 NDUFS8 NDUFV1 NDUFV2 NEFL NEFM NF2 NHERF1 NME1 NME2 NNMT NONO NPM1 NSFL1C NT5E NUCB2 NUCLEOLIN OAT OCIAD2 OGDH OGDHL OR1K1 OSTC OXCT1 P4HB PACSIN2 PAFAH1B2 PARK7 PARP1 PASD1 PCBP1 PCBP2 PCBP3 PCNA PCYOX1 PDCD6 PDHB PDIA3 PDIA4 PDIA5 PDIA6 PDLIM1 PEBP1 PFN1 PGAM1 PGAM2 PGAM4 PGK1 PGK2 PGLS PGRMC2 PHB1 PHB2 PKM PKP3 PLIN3 PLOD1 PLOD2 PLP2 PLS3 PLSCR1 PMPCA POLE3 PON2 POR POTEE POTEF POTEI POTEJ PPA1 PPIA PPIAL4C PPIAL4D PPIAL4F PPIAL4H PPIB PPP1CA PPP1CB PPP1CC PPP2R1A PPP2R1B PPT1 PRDX1 PRDX2 PRDX3 PRDX4 PRDX5 PRDX6 PRKCSH PRNP PROCR PRPH PRSS8 PSAT1 PSMF1 PTBP1 PTGES PTMA PTPN1 PTRH2 PTX3 PUF60 PYGB PYGL PYGM PYHIN1 QTRT1 RAB10 RAB11A RAB11B RAB13 RAB14 RAB15 RAB1A RAB1B RAB21 RAB22A RAB25 RAB2A RAB2B RAB30 RAB33B RAB35 RAB37 RAB39A RAB39B RAB3A RAB3B RAB3C RAB3D RAB43 RAB4A RAB4B RAB5A RAB5B RAB5C RAB6A RAB6B RAB7A RAB8A RAB8B RAC1 RAC2 RAC3 RACK1 RAD23B RALA RALB RAN RANBP1 RAP1A RAP1B RBBP4 RBBP7 RBM3 RCN1 RDH11 RDX RER1 RHOA RHOB RHOC RIDA RMDN3 RPL12 RPL14 RPL18 RPL23 RPL27 RPL38 RPL4 RPLP0 RPN1 RPRD1A RPS10 RPS12 RPS15A RPS16 RPS20 RPS21 RPS23 RPS27A RPS3 RPS4X RPS5 RPS8 RPSA RRAS RRAS2 RRBP1 RTN4 RUVBL2 S100A10 S100A11 S100A16 S100A6 SAE1 SAMM50 SAR1A SAR1B SARNP SARS1 SBDS SCAMP4 SCARB2 SCFD1 SCO1 SDCBP SDHA SEC22B SEC61A1 SEC61A2 SEC61B SELENOI SEPTIN2 SERPINB1 SERPINB6 SERPINB8 SERPINB9 SERPINH1 SERPINI2 SET SF3A1 SFN SFPQ SFXN1 SFXN3 SGTA SHMT2 SLC16A3 SLC25A11 SLC25A13 SLC25A3 SLC25A31 SLC25A4 SLC25A5 SLC2A1 SLC35E1 SLC38A2 SLC3A2 SLC7A5 SLITRK3 SMPDL3B SNAP23 SND1 SNX2 SNX3 SOAT1 SOD2 SPCS2 SPRYD7 SPTBN2 SPTBN4 SRPRA SRPRB SRSF1 SRSF2 SRSF3 SRSF4 SRSF5 SRSF6 SRSF7 SSR1 SSR4 ST13 STIP1 STOM STOML2 STOML3 STT3A STT3B STX4 STX5 STX7 SUB1 SUGT1 SUMO2 SUMO3 SUMO4 SYNCRIP SYNGR2 SYNJ2BP TACSTD2 TAGLN2 TALDO1 TARS1 TBL2 TCIRG1 TECR TFAM TFCP2 TFRC TGIF2LY TGM2 TIMM44 TKT TMBIM1 TMCO1 TMED10 TMED2 TMED7 TMED9 TMEM109 TMEM205 TMEM33 TMEM43 TMEM97 TMPO TMX1 TOMM22 TOMM40 TOMM70 TOP1 TOP1MT TPD52L2 TPI1 TPM1 TPM2 TPM3 TPM4 TPP1 TPR TRAM1 TRAP1 TRIM28 TRPV2 TST TTYH3 TUBA1A TUBA1B TUBA1C TUBA3D TUBA3E TUBA4A TUBA4B TUBA8 TUBAL3 TUBB1 TUBB2A TUBB2B TUBB3 TUBB4A TUBB4B TUBB6 TUBB8 TUBB8B TWF1 TXNDC5 TXNRD1 U2AF1 U2AF1L4 UBA1 UBA52 UBB UBC UBP1 UGDH UPP1 UQCR10 UQCRC1 UQCRC2 UQCRFS1 USP5 UTS2 VAMP3 VAMP8 VAPA VAPB VAT1 VCL VDAC1 VDAC2 VDAC3 VIM VKORC1 VPS35 VTI1B WARS1 WDR1 XPNPEP3 XRCC5 XRCC6 YES1 YWHAB YWHAG YWHAH YWHAQ YWHAZ ZMAT3 ZNF329
Column: MOL2-9999-0-s001.csv--Unnamed_34

Genes (1008): ABCD3 ACADVL ACAT1 ACO2 ACOT7 ACSL3 ACSL4 ACTA1 ACTA2 ACTB ACTBL2 ACTC1 ACTG1 ACTG2 ACTN1 ACTN2 ACTN3 ACTN4 ACTR3 ACTR3B ACTR3C ADGRE5 AHNAK AIFM1 AIP AK2 AK4 AKR1A1 AKR1B1 AKR1B15 ALB ALDOA ALDOC ALG13 ALPG ALPP ANP32B ANPEP ANXA1 ANXA2 ANXA5 ANXA7 APEX1 APMAP APOL2 APRT ARF1 ARF3 ARF4 ARF5 ARL6IP5 ASPH ATAD3A ATAD3C ATIC ATL3 ATP12A ATP1A1 ATP1A2 ATP1A3 ATP1A4 ATP1B3 ATP2A1 ATP2A2 ATP2B1 ATP2B4 ATP4A ATP5F1A ATP5F1B ATP5MF ATP5PB ATP5PO ATP6AP1 ATP6V0A1 ATP6V0A2 ATP6V0D1 ATP6V1A ATP6V1B1 ATP6V1B2 ATP6V1E1 ATP6V1G1 ATP6V1G2 B2M BAG2 BANF1 BASP1 BCAP31 BLK BSG BST2 BZW2 C1QBP C6orf120 CALB2 CALM3 CALR CALU CANX CAPNS1 CAPZA1 CAPZA2 CAV1 CAV2 CAV3 CAVIN1 CAVIN3 CBR1 CBR3 CCDC136 CCDC47 CCT3 CD109 CD14 CD44 CD47 CD55 CD59 CDC42 CDK1 CDK12 CDK13 CDK14 CDK15 CDK16 CDK17 CDK18 CDK2 CDK20 CDK3 CDK4 CDK5 CDK6 CDK9 CERS6 CFL1 CFL2 CHCHD2 CHCHD3 CILK1 CKAP4 CLCN7 CLDN4 CLIC1 CLPTM1 CLTC CMC1 CNN2 CNPY2 COLGALT1 COMT CORO1B CORO1C COTL1 COX20 COX4I1 COX5A COX6B1 COX6C COX7A2 COX7A2L COXFA4L3 CPD CPM CPOX CS CSE1L CTSA CTSB CTSD CTTN CYB5B CYB5R1 CYB5R3 CYC1 CYCS DAD1 DCDC1 DDOST DDX17 DDX39A DDX39B DDX3X DDX3Y DDX5 DES DHCR7 DHRS2 DHRS7 DHRS7B DLAT DLD DLST DNAJB11 DNAJC11 DNAJC19 DOCK2 DPM1 DPP3 DPP4 DPYSL2 DSG2 DSTN EBP ECHS1 ECI1 EDRF1 EEF1A1 EEF1A2 EEF1B2 EEF1D EEF1G EEF2 EFHD1 EFHD2 EIF2S1 EIF2S3 EIF2S3B EIF4A1 EIF4A2 EIF4A3 EIF4B EIF4G1 EIF4H EIF5A EIF5A2 EIF5AL1 EIF6 ELOVL1 EMC2 EMD ENDOD1 ENO1 ENO2 ENO3 EPCAM ERGIC1 ERLIN1 ERLIN2 ERO1A ERP29 ERP44 ESYT1 ETF1 ETFA ETFB EZR FAF2 FAM3C FGFR1 FGFR2 FGFR3 FGFR4 FGR FH FKBP11 FKBP1A FKBP2 FKBP4 FKBP8 FLOT1 FLOT2 FSCN1 FUS FUT8 FYN GALNT2 GANAB GAPDH GAPDHS GARS1 GDI1 GDI2 GET3 GFAP GFM2 GGCT GLRX3 GLS GNA11 GNA12 GNA13 GNA14 GNAI1 GNAI2 GNAI3 GNAL GNAO1 GNAQ GNAS GNAT1 GNAT2 GNAT3 GNB1 GNB2 GNB3 GNB4 GOLGA8H GOLGA8J GOLGA8K GOLGA8M GOLGA8N GOLGA8O GOLGA8Q GOLGA8R GOLGA8T GOLT1B GORASP2 GOSR1 GOT2 GPI GPRC5A GRID2IP GRIN2D GSTK1 GSTP1 GTF3C4 H1-1 H1-2 H1-3 H1-4 H1-5 H1-6 H2AC1 H2AC12 H2AC14 H2AC20 H2AC21 H2AC25 H2AC6 H2AC7 H2AJ H2AX H2AZ1 H2AZ2 H2BC1 H2BC11 H2BC12 H2BC12L H2BC13 H2BC14 H2BC15 H2BC17 H2BC18 H2BC21 H2BC26 H2BC3 H2BC5 H2BC9 H2BK1 H3-4 H3-5 H3-7 HACD3 HADHA HADHB HBB HBD HBE1 HBG1 HBG2 HCK HDAC1 HDAC2 HDGF HELZ2 HFE HK1 HK2 HK3 HKDC1 HLA-A HLA-B HLA-C HLA-E HLA-G HMGA1 HMGB1 HMOX2 HNRNPA1 HNRNPA2B1 HNRNPAB HNRNPC HNRNPCL1 HNRNPCL2 HNRNPCL3 HNRNPD HNRNPDL HNRNPF HNRNPH1 HNRNPH2 HNRNPH3 HNRNPK HNRNPM HNRNPR HNRNPU HSD17B12 HSD17B4 HSDL2 HSP90AA1 HSP90AB1 HSP90B1 HSPA1B HSPA1L HSPA2 HSPA4 HSPA5 HSPA6 HSPA8 HSPA9 HSPB1 HSPBP1 HSPD1 HSPE1 HYOU1 ICAM1 ICMT IDH2 IDH3A IFI16 IFITM1 IFITM2 IFITM3 IGBP1 IHO1 IKBIP ILF2 ILF3 IMMT INA IPO5 IQGAP1 ISOC2 ITGA2 ITGB1 ITGB6 IVD JUP KARS1 KDELR2 KGD4 KHSRP KPNA4 KPNB1 KRT1 KRT10 KRT12 KRT13 KRT14 KRT15 KRT16 KRT17 KRT18 KRT19 KRT2 KRT24 KRT25 KRT26 KRT27 KRT28 KRT3 KRT32 KRT35 KRT36 KRT38 KRT4 KRT5 KRT6A KRT6B KRT6C KRT7 KRT71 KRT72 KRT73 KRT74 KRT75 KRT76 KRT77 KRT78 KRT79 KRT8 KRT80 KRT82 KRT84 KRT9 KTN1 LAMP1 LAMP2 LAMTOR1 LCK LDHA LDHAL6A LDHAL6B LDHB LDHC LETM1 LGALS1 LGALS3 LIMA1 LMAN1 LMAN2 LMNA LONP1 LPCAT1 LPCAT3 LRPPRC LRRC59 LTA4H LYN MAGT1 MAK MANF MAOA MAP1A MAP1B MAP4 MAPK3 MAPRE1 MARCKS MAVS MBOAT7 MCAM MCOLN2 MCU MDH1 MDH2 MELTF METAP1D MGST1 MGST3 MIDEAS MIF MLEC MOGS MPDU1 MSL3 MSN MT-ATP6 MT-CO2 MT-ND5 MTCH1 MTCH2 MTHFD1 MTX2 MYADM MYDGF MYH1 MYH10 MYH11 MYH13 MYH14 MYH2 MYH3 MYH4 MYH6 MYH7 MYH7B MYH8 MYH9 MYL12A MYL12B MYL6 MYL6B MYL9 MYO1B MYO1C MYO3B MYO9B NACA NAMPT NAP1L1 NAP1L4 NARS1 NAT1 NAT16 NCLN NDRG1 NDUFA10 NDUFA11 NDUFA12 NDUFA13 NDUFA2 NDUFA5 NDUFA6 NDUFA7 NDUFA8 NDUFA9 NDUFB10 NDUFB11 NDUFB4 NDUFB5 NDUFB7 NDUFB8 NDUFB9 NDUFS1 NDUFS2 NDUFS3 NDUFS4 NDUFS6 NDUFS7 NDUFS8 NDUFV1 NDUFV2 NEFL NEFM NF2 NHERF1 NME1 NME2 NNMT NONO NPM1 NSDHL NSFL1C NT5E NUCB2 NUCLEOLIN OAT OCIAD2 OGDH OGDHL OR1K1 OSTC OXCT1 P4HB PACSIN2 PAFAH1B2 PARK7 PARP1 PASD1 PCBP1 PCBP2 PCBP3 PCNA PCYOX1 PDCD6 PDHB PDIA3 PDIA4 PDIA5 PDIA6 PDLIM1 PEBP1 PFN1 PGAM1 PGAM2 PGAM4 PGK1 PGK2 PGLS PGRMC2 PHB1 PHB2 PIWIL1 PKM PKP3 PLIN3 PLOD1 PLOD2 PLP2 PLS3 PLSCR1 PMPCA PNP POLE3 PON2 POR POTEE POTEF POTEI POTEJ PPA1 PPIA PPIAL4A PPIAL4C PPIAL4D PPIAL4F PPIAL4H PPIB PPP1CA PPP1CB PPP1CC PPP2R1A PPP2R1B PPT1 PRDX1 PRDX2 PRDX3 PRDX4 PRDX5 PRDX6 PRKCSH PRNP PROCR PRPH PRSS8 PSAT1 PSMF1 PTBP1 PTGES PTMA PTPN1 PTRH2 PTX3 PUF60 PYGB PYGL PYGM PYHIN1 QTRT1 RAB10 RAB11A RAB11B RAB12 RAB13 RAB14 RAB15 RAB1A RAB1B RAB21 RAB22A RAB25 RAB2A RAB2B RAB30 RAB33B RAB35 RAB37 RAB39A RAB39B RAB3A RAB3B RAB3C RAB3D RAB43 RAB4A RAB4B RAB5A RAB5B RAB5C RAB6A RAB6B RAB7A RAB8A RAB8B RAC1 RAC2 RAC3 RACK1 RAD23B RALA RALB RAN RANBP1 RAP1A RAP1B RBBP4 RBBP7 RBM3 RCN1 RDH11 RDX RER1 RHOA RHOB RHOC RIDA RMDN3 RPL12 RPL14 RPL18 RPL23 RPL27 RPL38 RPL4 RPLP0 RPN1 RPN2 RPRD1A RPS10 RPS12 RPS15A RPS16 RPS18 RPS20 RPS21 RPS23 RPS27A RPS3 RPS4X RPS5 RPS8 RPSA RRAS RRAS2 RRBP1 RTN4 RUVBL2 S100A10 S100A11 S100A16 S100A6 SAE1 SAMM50 SAR1A SAR1B SARNP SARS1 SBDS SCAMP3 SCAMP4 SCARB2 SCFD1 SCO1 SDCBP SDHA SEC22B SEC61A1 SEC61A2 SEC61B SELENOI SEPTIN2 SERPINB1 SERPINB6 SERPINB8 SERPINB9 SERPINH1 SERPINI2 SET SF3A1 SFN SFPQ SFXN1 SFXN3 SGTA SHMT2 SLC16A3 SLC25A11 SLC25A12 SLC25A13 SLC25A24 SLC25A3 SLC25A31 SLC25A4 SLC25A5 SLC25A6 SLC2A1 SLC35E1 SLC38A2 SLC3A2 SLC7A5 SLITRK3 SMPDL3B SNAP23 SND1 SNX2 SNX3 SOAT1 SOD2 SPCS2 SPRYD7 SPTBN2 SPTBN4 SQSTM1 SRPRA SRPRB SRSF1 SRSF2 SRSF3 SRSF4 SRSF5 SRSF6 SRSF7 SSBP1 SSR1 SSR4 ST13 STIP1 STOM STOML2 STOML3 STT3A STT3B STX4 STX5 STX7 SUB1 SUGT1 SUMO2 SUMO3 SUMO4 SURF4 SYNCRIP SYNGR2 SYNJ2BP TACSTD2 TAF15 TAGLN2 TALDO1 TAP1 TARS1 TBL2 TCIRG1 TECR TFAM TFCP2 TFRC TGIF2LY TGM2 TIMM44 TKT TMBIM1 TMCO1 TMED10 TMED2 TMED7 TMED9 TMEM109 TMEM205 TMEM33 TMEM43 TMEM97 TMPO TMX1 TOMM22 TOMM40 TOMM70 TOP1 TOP1MT TPBG TPD52L2 TPI1 TPM1 TPM2 TPM3 TPM4 TPP1 TPR TRAM1 TRAP1 TRIM28 TRPV2 TST TTYH3 TUBA1A TUBA1B TUBA1C TUBA3D TUBA3E TUBA4A TUBA4B TUBA8 TUBAL3 TUBB TUBB1 TUBB2A TUBB2B TUBB3 TUBB4A TUBB4B TUBB6 TUBB8 TUBB8B TWF1 TXNDC5 TXNRD1 U2AF1 U2AF1L4 UBA1 UBA52 UBB UBC UBP1 UGDH UPP1 UQCR10 UQCRC1 UQCRC2 UQCRFS1 USP5 UTS2 VAMP3 VAMP8 VAPA VAPB VARS1 VAT1 VCL VDAC1 VDAC2 VDAC3 VIM VKORC1 VPS35 VTI1B WARS1 WDR1 XPNPEP3 XRCC5 XRCC6 YES1 YWHAB YWHAE YWHAG YWHAH YWHAQ YWHAZ ZMAT3 ZNF329
Column: MOL2-9999-0-s001.csv--Unnamed_35

Paper: PMC13771592
